Source: Rummagene, which extracts columns of genes from supplementary tables. Genes are given as human symbols even where the study used another organism, and not in the table's order.

Genes (13): ATP5F1A, CYBB, FBXO32, FIS1, GAPDH, MFF, MFN2, NDUFB8, NOX4, OPA1, SDHB, TRIM63, UQCRC2
Column: pone.0294700.s002.xlsx-Sheet1-Unnamed_0
Caption: with the one previously described [5]. Information on the antibodies used is presented in **S2 Table**  List of primary antibodies used for Western blotting.(XLSX)  Click here for additional data file

Paper: PMC10688687
